Source: Rummagene, which extracts columns of genes from supplementary tables. Genes are given as human symbols even where the study used another organism, and not in the table's order.

Genes (9): PLEC, FGB, RACK1, LMNA, RPSA, PRDX6, HNRNPA2B1, PKM, HSP90AA1
Column: jitc-13-6-s001.docx-0-NC

Paper: PMC12207141
